Paper: PMC6328506
Gene lists read by software from the paper's tables and supplementary files (Rummagene). Names were converted to human gene symbols, whatever the organism studied; row order is not kept.

Column: cjcr-30-6-656.nxml--Gene_symbol
Caption: **Table 3**  Seven dysregulated circRNAs whose validation results are consistent with microarray analysisDGKIKCNH5RASGRP3OCA2RTTNMYO10
Genes (6): OCA2, MYO10, KCNH5, RTTN, DGKI, RASGRP3
